Paper: PMC8604652
Gene lists read by software from the paper's tables and supplementary files (Rummagene). Names were converted to human gene symbols, whatever the organism studied; row order is not kept.

Column: idr-14-4795.nxml--Gene
Caption: with adjusted p≤ 0.05, namely ALDH3B1, BCAT1, BCAT2, GLYAT, GOT1, IL4I1, MIF, SDS, SDSL (**Table 3**)  Nine Genes Enriched in 3 PathwaysSDSSDSLBCAT1BCAT2GLYATALDH3B1IL4I1GOT1MIF
Genes (9): ALDH3B1 BCAT1 BCAT2 GLYAT GOT1 IL4I1 MIF SDS SDSL
